Paper: PMC11438320
Gene lists read by software from the paper's tables and supplementary files (Rummagene). Names were converted to human gene symbols, whatever the organism studied; row order is not kept.

Column: NRR-20-1124.nxml-Table_1-Antibody
Genes (8): DLG4, PINK1, RSPH6A, SNAP25, VDAC1, TOMM20, MBP, GAPDH
